Source: Rummagene, which extracts columns of genes from supplementary tables. Genes are given as human symbols even where the study used another organism, and not in the table's order.

Genes (47): ATP6AP1 TTYH3 MIF SH3BGRL3 G6PD EFEMP2 UCHL1 ICAM3 CSTB CHMP4B CD63 ANXA11 GM2A PFDN2 SQSTM1 KIF1A EMILIN1 LCK A1BG TNIP2 ACAP1 PTBP1 SOX17 HSPB1 RPL36 TKT BLK TBCB SH3GL1 NUDC CTSZ CSF3 ACOT7 ECM1 RPL35 ACTB RBP4 GNAI2 TWF2 SERPINF2 ARHGEF18 RRP7A LTF RPL13 RCN3 PSMB7 ACTR1A
Column: aging-13-202640-s003.xls-Sheet1-Unnamed_5
Caption: (Supplementary Table 1) [54], were significantly downregulated in p16-low tumors (Supplementary Figure 4A and **Supplementary Table 2**)

Genes (177): A1BG CTSZ KRT5 PSMB4 BGN KIF1A SRRT ACTB UBA1 HDGF GPI AGRN GEM CTSB SDF4 PLOD3 PLEC HCK MDH2 CSPG4 GAPDH ITPKA ALDOA MMP14 KRT16 CSF3 PRSS22 FGFR4 S100A13 OS9 ITGA3 PLOD1 MAPK11 ICAM3 SLC1A5 VIM HAMP ACTR1A MRC2 TIMP2 FGR TIMP1 COL6A1 TBCB MIF HSPB1 SPARC GRN LMNA FBLN5 VEGFC ALB DCTN2 PSMB7 SOX17 ICAM1 SEMA7A PSMB2 FGFR1 CD276 PLAU PLXNB2 RPL36 GNB2 PSMA7 HLA-A PLAUR SH3GL1 FSCN1 SUMO3 LRFN4 PSAP APOE IGFBP6 DBN1 RPS16 AEBP1 SH3BGRL3 TWF2 CLEC11A SFN UCHL1 RPL13 GNAI2 ACTC1 ACTG1 RPS9 CHMP1A TNIP2 SERPINB2 FBLN1 SERPINF1 PSME1 CST3 RPL18 LAMB3 RAB5C KRT6A CD248 CCL4 ARPC1A RPS11 PXDN PFN1 ATP6AP1 MXRA8 TGFB1 CD14 CEBPB TNFRSF1A GNA12 HBB PCOLCE RPL18A TUBB6 TTYH3 KRT7 ACOT7 RAB11B HSPG2 ANXA11 HLA-B EHD2 PGD DBNL CD151 AXL PFKP SERPINE1 HBA1 ITIH2 SLC25A6 COL1A1 HLA-C VAT1 TKT CDK20 TUBA1B LOXL2 MFGE8 SERPINH1 MYL9 SLC25A5 COL6A2 S100A9 G6PD NXN RPL35 EMILIN1 CTTN EFEMP2 GNB1 PSMC5 IGFBP7 PTGES LAMB2 ACTN1 C1R RCN3 SLC3A2 LCK NNMT EIF6 CSTB CSF2 CDC37 TUBB2A OAS3 FLNA FASN RBP4 RPL10 ISG15 VASN AP2A1 COG1 NGFR
Column: aging-13-202640-s003.xls-Sheet1-Unnamed_10
Caption: (Supplementary Table 1) [54], were significantly downregulated in p16-low tumors (Supplementary Figure 4A and **Supplementary Table 2**)

Genes (45): KRT16 PXDN ISG15 RPS9 HBB NNMT RPL27A PCOLCE GM2A C1R HLA-A RRP7A S100A9 RPL18A GNB2 FASN RPS20 HLA-C CST3 RPL13 DBNL LGALS3BP MAP4 RPS11 LASP1 ALB FBLN1 SDF4 HSPB1 GALNT2 CD14 RPL35 HLA-B MIF CLEC11A RCN3 ICAM3 RPL18 PSME1 CD63 PSME2 RPL36 CD276 APOE NUDC
Column: aging-13-202640-s003.xls-Sheet1-Unnamed_15
Caption: (Supplementary Table 1) [54], were significantly downregulated in p16-low tumors (Supplementary Figure 4A and **Supplementary Table 2**)

Genes (140): PLXNB2 PCOLCE MYL12A GAPDH ICAM1 RPS9 ANXA6 S100A10 GNAI2 CD9 RPS20 PEA15 HCK PLAUR ACAP1 MRC2 TUBB TIMP1 LTBP2 CXCL13 AXL RPS11 TPM3 PLOD3 LRFN4 HLA-C EMILIN1 RPL10 PSMA7 G6PD RPL23 ACOT7 MMP14 CEBPB COL1A1 FDPS HAMP LOXL2 VTN ACTB LTF CDK20 AGRN VEGFC PFN1 CTSB LASP1 RPL18 ALB NNMT GM2A RBP4 SERPINF2 ECM1 VASP KIF1A MXRA8 ANXA11 TNFRSF1A EFEMP2 TIMP2 CCL13 PFKP ENO3 NGFR CTTN PGD ALDOA SLC25A5 ICAM3 FBLN5 TKT SERPINE1 BGN MIF SUMO3 SERPINF1 NUDC APOE CD14 COL6A2 SERPINH1 VAT1 COL6A1 VIM GPI VASN BLK LAMA1 CSTB CD248 CHMP4B S100A13 ACTN1 PSMB7 CLIC1 C1R LAMB2 CTSZ MAP4 TUBB6 RRBP1 AEBP1 FASN PLOD1 TUBA1B CSF2 HSPB1 RPL36 FGFR1 B4GALT1 CST3 RCN3 HLA-B DCTN2 CCL4 MFGE8 GNA12 PSMB2 DBN1 ITPKA TUBB2A CSF3 SPARC HLA-A CLEC11A LCK EHD2 CD63 LMNA GNB1 SQSTM1 PSMB4 HDGF HSPA1A RPL18A PTGES RPL13 PXDN RPL27A
Column: aging-13-202640-s003.xls-Sheet1-Unnamed_20
Caption: (Supplementary Table 1) [54], were significantly downregulated in p16-low tumors (Supplementary Figure 4A and **Supplementary Table 2**)

Genes (35): OS9 RBP4 RPL35 ISG15 PFDN2 ITIH2 CTTN PXDN COL1A1 DCTN2 ITGA3 NXN CSPG4 BASP1 RRBP1 SERPINH1 EFEMP2 PSMB7 CCL4 FBLN1 COL6A2 SUMO3 BLK ACTN4 ETV5 HBB TUBB LAMB2 HBA1 SFN CD276 COL6A1 ACTR1A IGFBP6 ACTC1
Column: aging-13-202640-s003.xls-Sheet1-Unnamed_25
Caption: (Supplementary Table 1) [54], were significantly downregulated in p16-low tumors (Supplementary Figure 4A and **Supplementary Table 2**)

Genes (232): NNMT PLOD3 BLK FDPS CTTN CLIC1 ANXA11 CD63 HLA-B AXL VEGFC S100A10 PGD PSMA7 RPS20 VASN TTYH3 DBN1 PSME2 CD276 RAB5C RPS16 RPL13 C1R LTBP2 CEBPB SRRT SOX17 PCOLCE SLC3A2 RPL18A CCL4 PLOD1 PFDN2 SH3BGRL3 SLC25A6 CD14 CLEC11A P4HB PEA15 KRT7 GRN CHMP4B ITIH2 RRBP1 MMP14 LGALS3BP HSPA1A SERPINB2 HCK TKT ACTB TUBB IGFBP7 DBNL CTSZ PRSS22 EHD2 LAMA1 GEM ICAM3 PLAUR PSMC5 RPL23 HSPB1 MRC2 WDR1 GAPDH MXRA8 LTF HSPG2 MIF FGFR1 RPL27A ACTN4 GALNT2 ENO3 PLXNB2 CXCL13 ACTC1 TNFRSF1A GPI KRT16 RCN3 ECM1 MFGE8 SERPINF2 TIMP1 EFEMP2 AKR1B1 ALDOA ACTG1 LMNA ITPKA PLEC CD9 FGFR4 RPL10 LCK APOE ALB ACTN1 GNA12 PSMB7 LAMB2 RPS11 CHMP1A SDF4 BGN ATP6AP1 PXDN NXN VTN MYL12A CST3 KIF1A ISG15 ATF5 HBA1 SLC1A5 ACAP1 RBP4 G6PD TPM3 IGFBP6 SPARC SH3GL1 HDGF VIM SERPINH1 CTSB PFKP TWF2 NEU1 NUDC FSCN1 VASP OS9 RAB11B UCHL1 EIF3I PDLIM1 FLNA DCTN2 PFN1 RPL36 MYL9 AP2A1 SUMO3 ARPC1A COL1A1 TNIP2 PSMB2 HLA-A RPL18 VAT1 SERPINE1 CSTB GNB1 ICAM1 FASN ACOT7 SFN TUBB6 AGRN CSF3 LRFN4 TBCB RRP7A FGR HBB CCL13 GM2A CDC37 ARHGEF18 AEBP1 COG1 TGFB1 A1BG ITGA3 EIF6 COL6A1 TUBA1B SERPINF1 MAP4 PSMB4 PSME1 UBA1 OAS3 KRT5 HLA-C FBLN1 SLC25A5 HAMP GNB2 CD248 S100A13 KRT6A MYH9 RPL35 FBLN5 ACTR1A EMILIN1 CDK20 RPS9 COL6A2 PTGES CALR ANXA6 MAPK11 CD55 MDH2 GNAI2 CSF2 PTBP1 ETV5 ENO1 NGFR TIMP2 PSAP SQSTM1 SEMA7A TUBB2A LAMB3 CD151 LASP1 CSPG4 BASP1 PLAU S100A9 LOXL2 B4GALT1
Column: aging-13-202640-s002.xls-Sheet1-Supplementary_Table_1_232_total_unique_SASP_genes_including_soluble_factors_and_exosomes_obtained_from_54
Caption: published database of RAS-induced senescence (including soluble factors and exosomes, 232 total unique genes) (**Supplementary Table 1**)

Paper: PMC7906185
